Source: Rummagene, which extracts columns of genes from supplementary tables. Genes are given as human symbols even where the study used another organism, and not in the table's order.

Genes (138): ARID3A, ATF1, ATF2, ATF3, BATF, BCL11A, BCL3, BCLAF1, BDP1, BHLHE40, BRCA1, BRF1, BRF2, CBX3, CCNT2, CEBPB, CEBPD, CEBPZ, CHD1, CHD2, CREB1, CTCFL, E2F1, E2F4, E2F6, EBF1, EGR1, ELF1, ELK1, ELK4, ETS1, EZH2, FOS, FOSL1, FOSL2, FOXA1, FOXA2, FOXM1, FOXP2, GATA1, GATA2, GATA3, GTF2B, GTF2F1, HDAC1, HDAC2, HDAC8, HMGN3, HNF4A, HNF4G, HSF1, IKZF1, IRF1, IRF3, IRF4, JUN, KAT2A, KDM5B, MAZ, MBD4, MEF2A, MEF2C, MTA3, MYBL2, MYC, NANOG, NFATC1, NFE2, NFIC, NFYA, NFYB, NR2C2, NR2F2, NR4A1, NRF1, PAX5, PBX3, PHF8, PML, POLR3A, POU2F2, POU5F1, PPARGC1A, PRDM1, RAD21, RBBP5, RCOR1, REST, RFX5, RUNX3, RXRA, SAP30, SETDB1, SIN3A, SIRT6, SIX5, SMARCA4, SMARCB1, SMARCC1, SMARCC2, SMC3, SP1, SP2, SP4, SREBF1, SREBF2, SRF, STAT1, STAT2, STAT3, STAT5A, SUPT20H, SUZ12, TAF1, TAF7, TAL1, TBL1XR1, TBP, TCF12, TCF3, TCF7L2, TEAD4, TFAP2A, THAP1, UBTF, USF1, USF2, WRNIP1, XRCC4, YY1, ZBTB33, ZBTB7A, ZEB1, ZKSCAN1, ZNF217, ZNF263, ZNF274, ZZZ3
Column: pcbi.1003198.s008.xlsx-ENCODE-target
Caption: given profile. Results of the concordance analysis for all ENCODE TREG profiles are in **Table S3**  Results of the concordance analysis between E2+CHX and E2 differential gene expression profiles and all ENCODE TREG binding profiles. (XLSX)  Click here for additional data file

Genes (154): ARID3A, ATF1, ATF2, ATF3, BACH1, BATF, BCL11A, BCL3, BCLAF1, BDP1, BHLHE40, BRCA1, BRF1, BRF2, CBX3, CCNT2, CEBPB, CEBPD, CEBPZ, CHD1, CHD2, CREB1, CTBP2, CTCFL, E2F1, E2F4, E2F6, EBF1, EGR1, ELF1, ELK1, ELK4, EP300, ESR1, ESRRA, ETS1, EZH2, FOS, FOSL1, FOSL2, FOXA1, FOXA2, FOXM1, FOXP2, GABPB1, GATA1, GATA2, GATA3, GTF2B, GTF2F1, HDAC1, HDAC2, HDAC8, HMGN3, HNF4A, HNF4G, HSF1, IKZF1, IRF1, IRF3, IRF4, JUN, JUNB, JUND, KAT2A, KDM5A, KDM5B, MAFF, MAFK, MAX, MAZ, MBD4, MEF2A, MEF2C, MTA3, MXI1, MYBL2, MYC, NANOG, NELFE, NFE2, NFIC, NFKB1, NFYA, NFYB, NR2F2, NR3C1, NR4A1, NRF1, PAX5, PBX3, PHF8, PML, POLR3A, POU2F2, POU5F1, PPARGC1A, PRDM1, RAD21, RBBP5, RCOR1, REST, RFX5, RUNX3, RXRA, SAP30, SETDB1, SIN3A, SIRT6, SIX5, SMARCA4, SMARCB1, SMARCC1, SMARCC2, SMC3, SP1, SP2, SP4, SPI1, SREBF1, SREBF2, SRF, STAT1, STAT2, STAT3, STAT5A, SUPT20H, SUZ12, TAF1, TAF7, TBL1XR1, TBP, TCF12, TCF3, TCF7L2, TEAD4, TFAP2A, THAP1, TRIM28, UBTF, USF1, USF2, WRNIP1, XRCC4, YY1, ZBTB33, ZBTB7A, ZEB1, ZKSCAN1, ZNF143, ZNF217, ZNF263, ZNF274, ZZZ3
Column: pcbi.1003198.s008.xlsx-ENCODE-targetLinkValue

Genes (346): ABAT, ABCA3, ABHD17C, ABHD2, ACOT4, ACYP1, ADCY9, AGR3, AKAP1, AMZ1, ANKH, ANKRD2, ANXA9, AP1B1, ARF6, ARHGAP36, ARHGEF18, ARL3, ASS1, ATAD2, B3GALNT1, BATF, BBOF1, BCL3, BLVRB, BMPR1A, BRI3BP, C14orf132, C1QTNF6, C5AR2, C6orf132, C6orf141, CA12, CABLES2, CALCR, CAP2, CAPN8, CASP7, CASTOR1, CCDC88C, CCN5, CCND1, CCNP, CDC42EP1, CDCA7, CDH26, CELSR2, CENPA, CEP135, CERS6, CHPT1, CHSY1, CILP2, CIPC, CISH, CLN8, COL18A1, CSK, CTR9, CUEDC1, CXXC5, CYP24A1, CYP4F11, DCDC2, DCUN1D3, DDAH2, DDHD1, DDIT3, DDX10, DDX55, DECR1, DGKZ, DHCR7, DIRAS2, DOK7, DSN1, EBAG9, ECI1, ECSIT, EDN1, EEIG1, EHD1, ELAPOR1, ELF1, ELOVL2, ENDOD1, ENTPD5, ERN1, ETNK2, EXT2, FAM43A, FCGR2B, FERRY3, FGFBP2, FHDC1, FHL2, FKBP4, FMN1, FOS, FOXC1, FOXK2, FOXN1, FREM2, FUT4, G6PD, GABPB1, GAS6, GCLM, GCOM1, GLA, GLRX5, GNA14, GPD1L, GPSM1, GREB1, GRHL2, HAUS1, HCK, HDAC11, HIPK2, HK1, HOMER2, HR, HSPB1, HSPB8, IER5L, IGFBP4, IL17RB, IL20, IL24, IMPA2, ISG20, ISYNA1, JUND, KCNK6, KCNN4, KCTD11, KDM4B, KEAP1, KIF21A, KIT, KLF9, KLK11, KRT13, KRT15, KRT19, LAMC1, LMCD1, LONRF2, LRRC58, LY6E, LYRM1, LZTS2, MACIR, MAGI3, MANEAL, MAP3K8, MAPKAPK2, MARCKSL1, MAST4, MBOAT1, MCM7, MCRIP2, MEPCE, METTL1, MICB, MINDY1, MLPH, MN1, MPC1, MPST, MRPS10, MSMB, MTERF2, MYB, MYOF, NAB2, NADSYN1, NBN, NCF2, NEFH, NEMP1, NFX1, NHERF1, NKAIN1, NMNAT1, NMRK1, NT5DC3, NUDT18, NXNL2, OCEL1, OVOL2, P2RY2, PAPSS2, PAX9, PBX4, PCBD2, PCNA, PCP2, PCYT1A, PDCD4, PDCD6IP, PDCL3, PDZK1, PFKFB3, PGLYRP2, PIGW, PKP3, PLAAT3, PLEKHH1, PLGRKT, PLOD2, PMM2, PODXL, PPIF, PPM1J, PPRC1, PRDX1, PRDX6, PRELID1, PRSS27, PSG9, PTMA, PTPRH, PTTG1IP, PXK, RAB31, RAB40C, RAD51AP1, RAI14, RALGPS2, RAPGEFL1, RBP7, RCOR3, RERG, RET, RGS16, RHOBTB3, RHOD, RHOU, RNF14, RNF144A, RPS6KA2, RTKN, SCN1B, SEH1L, SEMA3B, SERPINA1, SERPINB9, SETD2, SFXN2, SGK3, SIAH2, SIGLEC15, SIGMAR1, SLC10A3, SLC11A2, SLC16A6, SLC1A5, SLC22A5, SLC25A1, SLC25A19, SLC25A24, SLC25A42, SLC26A1, SLC27A2, SLC29A1, SLC45A4, SLC47A1, SLC6A6, SLC7A5, SLC9A8, SMOX, SMTNL2, SNAI1, SNAPC2, SNX24, SOX9, SPATA13, SRM, SSR3, STAM, SUCLA2, SULT1A1, SULT2B1, SUSD3, SYT12, SYTL4, TANGO2, TASOR2, TBC1D1, TBCA, TCIRG1, TDRD1, TDRKH, TES, TFAP2C, TFF1, TFF2, TGM2, TIFA, TIPARP, TJP1, TJP3, TMEM268, TNS1, TP53I3, TPBG, TPCN1, TPD52L1, TPRKB, TPRN, TRMT11, TSPAN15, TST, TTC39A, TUBA1A, TUBA3D, TUBB2B, UBE2R2, UBE2T, UGCG, UHRF1, UNC119, UNC5A, UNKL, USP31, UXS1, VPS26C, WDR90, WFS1, WWP1, XBP1, YBX2, YRDC, ZDHHC22, ZFP36, ZIC2, ZNF165, ZNF185, ZNF629, ZNF669, ZNF703, ZNF823, ZNRF1, ZSWIM6
Column: pcbi.1003198.s010.xlsx-ERalpha_signatures-Symbol
Caption: then selected based on the gene-specific p-values of concordance (p-value(eg), Fig. 1D) being <0.001 (**Table S5**)  The genes with gene-specific concordance in the TREG ERα up-regulation signature (p-value(eg) <0.001), used for plotting heatmaps in Fig. 8 . (XLSX)  Click here for additional data file

Paper: PMC3764016
